Source: Rummagene, which extracts columns of genes from supplementary tables. Genes are given as human symbols even where the study used another organism, and not in the table's order.

Genes (5): ANGPTL6, CYCS, RGS5, ARG1, GNAL
Column: peerj-09-12697-s010.xlsx-Sample_Setup-Unnamed_6; peerj-09-12697-s010.xlsx-Amplification_Data-Unnamed_2; peerj-09-12697-s010.xlsx-Results-Unnamed_4
Caption: Raw data for Figures 2B-2M-2  Click here for additional data file

Genes (26): TFPT, C8A, CCL15, MAGEA6, ALDOB, EGR2, RGS5, ANGPTL6, CYCS, ADM, STX11, CPEB3, GAL3ST2, WLS, HEY1, TAT, ALDH8A1, PFKFB1, ARG1, KLHL11, ZNF358, SEMA4D, THSD7A, PALM2AKAP2, CRYGS, GNAL
Column: peerj-09-12697-s009.xlsx-Sample_Setup-Unnamed_6; peerj-09-12697-s009.xlsx-Amplification_Data-Unnamed_2
Caption: Raw data for Figures 2B-2M-1  Click here for additional data file

Genes (8): ALDH8A1, ALDOB, PALM2AKAP2, TAT, MAGEA6, CPEB3, CYCS, C8A
Column: peerj-09-12697-s009.xlsx-Results-Unnamed_4
Caption: Raw data for Figures 2B-2M-1  Click here for additional data file

Paper: PMC8710059
